Paper: PMC10694766
Gene lists read by software from the paper's tables and supplementary files (Rummagene). Names were converted to human gene symbols, whatever the organism studied; row order is not kept.

Column: main.nxml--Protein
Caption: 18 of these proteins were also significantly upregulated or downregulated in our validation cohort. **Table 4**  Significantly Upregulated or Downregulated Serum Proteins in Scleritis versus Healthy and Disease Controls Overlapping in the Discovery and Validation CohortNudCHPCAL1PLA2G4AACTN4HSPA1AEIF4G1GLOD4CCL7CLEC4AOSMBIDFKBP1BF2R/PAR1HGFRAB6ACD40MAPK9GMPR
Genes (16): ACTN4, BID, CCL7, CD40, CLEC4A, EIF4G1, FKBP1B, GLOD4, GMPR, HGF, HPCAL1, HSPA1A, MAPK9, OSM, PLA2G4A, RAB6A
